Paper: PMC11383606
Source: Rummagene, which extracts columns of genes from supplementary tables. Genes are given as human symbols even where the study used another organism, and not in the table's order.

Column: jciinsight-9-167967-s016.pdf-2-Marker
Genes (19): BHLHE40, SELL, CD19, NCAM1, IL13, CD4, CD44, TFRC, CD8A, IL17A, IL5, IL4, FOXP3, TNFRSF4, CD14, CCR8, NFIL3, KLRG1, IL7R
